Paper: PMC12455977 (part 5 of 7)
Gene lists read by software from the paper's tables and supplementary files (Rummagene). Names were converted to human gene symbols, whatever the organism studied; row order is not kept.

Column: jvi.00829-25-s0002.xlsx-Supplementary_Table_2E-Unnamed_2
Genes (2453): AAMP AARS1 AASDHPPT ABCB6 ABCC1 ABCC3 ABCC4 ABCC5 ABCE1 ABCF1 ABCG2 ABHD12 ABHD14B ABHD17B ABI1 ABLIM1 ABO ABRACL ABRAXAS2 ACAA1 ACAT1 ACAT2 ACBD3 ACER1 ACLY ACO1 ACOT1 ACOT7 ACP1 ACP2 ACP3 ACTA2 ACTB ACTBL2 ACTG1 ACTN1 ACTN4 ACTR10 ACTR1A ACTR1B ACTR2 ACTR3 ACY1 ACYP1 ADAM10 ADAM15 ADAM17 ADAM23 ADAM9 ADCY10 ADGRE5 ADGRG1 ADH5 ADI1 ADISSP ADK ADPGK ADPRS ADRM1 ADSL ADSS2 AFAP1L2 AFDN AFF1 AFTPH AGFG1 AGL AGO1 AGO2 AGPS AGRN AGTRAP AHCY AHCYL2 AHNAK AHNAK2 AHSA1 AIDA AIFM2 AIMP2 AIP AK1 AKAP10 AKAP12 AKR1A1 AKR1B1 AKR1B10 AKR1C2 AKR7A2 AKTIP ALAD ALB ALCAM ALDH16A1 ALDH1A1 ALDH1A3 ALDH3A1 ALDH7A1 ALDH9A1 ALDOA ALDOC ALKBH3 ALPG ALPP ALYREF AMDHD2 AMPD2 ANKFY1 ANKH ANKRD13A ANO1 ANO6 ANP32A ANP32B ANPEP ANTXR2 ANXA1 ANXA11 ANXA13 ANXA2 ANXA3 ANXA4 ANXA5 ANXA6 ANXA7 ANXA8 ANXA8L1 AP1AR AP1B1 AP1G1 AP1G2 AP1M1 AP1M2 AP1S1 AP1S2 AP1S3 AP2A1 AP2A2 AP2B1 AP2M1 AP2S1 AP3B1 AP3D1 AP3M1 AP3M2 AP3S1 AP4M1 AP4S1 AP5B1 APEH APEX1 APH1A API5 APLP2 APMAP APOA1 APOB APOE APPL1 APRT ARCN1 ARF1 ARF4 ARF5 ARF6 ARFGAP1 ARFGAP2 ARFGEF1 ARFGEF2 ARFIP1 ARFIP2 ARFRP1 ARG1 ARHGAP1 ARHGAP26 ARHGAP42 ARHGDIA ARHGDIB ARHGEF37 ARL1 ARL15 ARL2BP ARL3 ARL6IP5 ARL8A ARL8B ARMH3 ARPC1A ARPC1B ARPC2 ARPC3 ARPC4 ARPC5 ARPC5L ARPP19 ARRDC1 ASAH1 ASCC1 ASCC2 ASF1A ASL ASNS ASS1 ATG3 ATG9A ATIC ATP11B ATP11C ATP13A3 ATP1A1 ATP1B1 ATP1B3 ATP2B1 ATP2B4 ATP2C1 ATP5F1A ATP5F1B ATP6AP1 ATP6V0A1 ATP6V0A2 ATP6V0C ATP6V0D1 ATP6V1A ATP6V1B1 ATP6V1B2 ATP6V1C1 ATP6V1D ATP6V1E1 ATP6V1G1 ATP6V1H ATP7A ATP8B1 ATP9A ATP9B ATXN10 ATXN2L AVL9 B4GALT1 B4GALT4 BABAM2 BAG2 BAG3 BAG5 BAIAP2 BAIAP2L1 BASP1 BAX BCAM BCAP31 BCAR1 BCL2L1 BCL2L13 BET1 BET1L BICD2 BID BIN3 BKGD BLMH BLOC1S2 BLVRA BLVRB BOLA2B BPNT1 BPNT2 BRCC3 BROX BSDC1 BSG BTF3 BTF3L4 BUB3 BUD31 BZW1 BZW2 C10orf71 C11orf68 C17orf75 C19orf33 C1GALT1 C1GALT1C1 C1QBP C1orf116 C2CD5 C2orf69 C5orf15 C9orf78 CA2 CAB39 CACFD1 CACYBP CALD1 CALR CALU CAND1 CANT1 CANX CAP1 CAP2 CAPG CAPN1 CAPN2 CAPNS1 CAPNS2 CAPRIN1 CAPZA1 CAPZA2 CAPZB CARHSP1 CARM1 CARMIL1 CARNMT1 CARS1 CASC3 CASK CASP3 CASP6 CAST CAT CAV1 CAV2 CAVIN1 CAVIN3 CBFB CBL CBR1 CBR3 CC2D1A CC2D1B CCDC124 CCDC126 CCDC186 CCDC22 CCDC25 CCDC33 CCDC43 CCDC50 CCDC6 CCDC9 CCDC93 CCNB1 CCNB2 CCNL1 CCT2 CCT3 CCT4 CCT5 CCT6A CCT7 CCT8 CD109 CD151 CD1D CD276 CD2AP CD44 CD46 CD47 CD55 CD58 CD59 CD63 CD70 CD81 CD82 CD9 CDC37 CDC42 CDC50A CDC50B CDCP1 CDH1 CDH13 CDH2 CDH3 CDIPT CDK1 CDK6 CDV3 CEMIP2 CERT1 CES2 CETN2 CFAP20 CFDP1 CFL1 CFL2 CGN CHMP1A CHMP1B CHMP2A CHMP2B CHMP3 CHMP4A CHMP4B CHMP4C CHMP5 CHMP6 CHORDC1 CHP1 CHST14 CIAO2A CIAPIN1 CIB1 CIRBP CKAP4 CKAP5 CKB CKMT1B CKS1B CLCA2 CLCN3 CLDN1 CLDN12 CLDN7 CLDN8 CLDND1 CLEC16A CLEC2B CLIC1 CLINT1 CLIP1 CLN3 CLNS1A CLTA CLTB CLTC CLUH CMPK1 CMTM3 CMTM4 CMTM6 CMTM8 CNBP CNDP2 CNIH4 CNN2 CNN3 CNNM4 CNOT1 CNOT10 CNOT11 CNOT12 CNOT3 CNOT4 CNOT7 CNOT9 CNP CNPY2 CNTN1 COASY COG3 COG8 COL17A1 COL7A1 COLGALT1 COMMD10 COMMD2 COMMD3 COMMD4 COMMD5 COMMD7 COMMD9 COMT COPA COPB1 COPB2 COPE COPG1 COPS2 COPS3 COPS4 COPS5 COPS6 COPS7A COPS7B COPZ1 CORO1B CORO1C COTL1 CPD CPNE1 CPNE2 CPNE3 CPSF6 CPSF7 CRABP2 CRIP1 CRIP2 CRK CRKL CROT CRTAP CRYBG1 CRYZ CRYZL1 CS CSE1L CSK CSNK1A1 CSNK1D CSNK2A1 CSNK2A2 CSNK2B CSPG4 CSRP1 CSRP2 CSTA CSTB CSTF3 CTNNA1 CTNNB1 CTNNBL1 CTNND1 CTPS1 CTSA CTSC CTSD CTTN CUL1 CUL2 CUL3 CUL4B CUL5 CUTA CUX1 CUX2 CWC27 CWF19L1 CXADR CYB561 CYB561D2 CYB5B CYB5R3 CYCS CYFIP1 CYP2S1 CYRIB CYSTM1 CZIB DAD1 DAG1 DAGLA DAGLB DARS1 DAZAP1 DBI DBNL DBR1 DCD DCPS DCTD DCTN1 DCTN2 DCTN3 DCTN4 DCTPP1 DCUN1D1 DCXR DDAH1 DDB1 DDI2 DDOST DDT DDX1 DDX17 DDX39B DDX3X DDX42 DDX5 DDX6 DENR DERA DERL1 DHX15 DHX29 DHX36 DHX9 DIAPH1 DIP2B DLG1 DLG2 DNAJA1 DNAJA2 DNAJB1 DNAJB11 DNAJB2 DNAJB4 DNAJC13 DNAJC17 DNAJC3 DNAJC5 DNAJC7 DNAJC8 DNAJC9 DNASE1L1 DNM1L DNM2 DNPEP DNPH1 DOP1A DOP1B DPCD DPM1 DPP3 DPP4 DPP9 DPYSL2 DRAP1 DRG1 DSC1 DSC3 DSG1 DSG2 DSG3 DSP DSTN DSTYK DTD1 DUOX1 DUSP11 DUSP23 DUSP3 DUT DYM DYNC1H1 DYNC1I2 DYNC1LI1 DYNC1LI2 DYNLT1 DYSF EBP ECE1 ECPAS EDF1 EDIL3 EEA1 EEF1A2 EEF1B2 EEF1D EEF1G EEF2 EFCAB14 EFHD2 EFL1 EFNA5 EFTUD2 EGFR EHD1 EHD2 EHD3 EHD4 EIF1 EIF1AX EIF2B1 EIF2S1 EIF2S2 EIF2S3 EIF3A EIF3B EIF3C EIF3D EIF3E EIF3F EIF3G EIF3H EIF3I EIF3J EIF3K EIF3L EIF3M EIF4A1 EIF4A2 EIF4A3 EIF4B EIF4E EIF4E2 EIF4G1 EIF4G2 EIF4H EIF5 EIF5A EIF5B EIF6 EIPR1 ELAVL1 ELOB ELP6 EMB EMC1 EMC2 EMC7 EMD EMG1 EML2 ENAH ENDOD1 ENO1 ENO2 ENO3 ENOPH1 ENPP4 ENSA ENTPD3 EPB41L1 EPB41L2 EPCAM EPHA1 EPHA2 EPHX1 EPHX2 EPN2 EPPK1 EPRS1 EPS15 EPS15L1 EPS8 EPS8L2 ERAP1 ERGIC1 ERGIC2 ERGIC3 ERMP1 ERO1A ERP29 ERP44 ESD ESYT1 ETF1 EVA1A EVI5L EVPL EWSR1 EXOC2 EXOC3 EXOC4 EXOC5 EXOC6B EXOC7 EXOSC4 EXOSC7 EXOSC8 EZR F11R F3 FABP3 FABP4 FABP5 FAF1 FAH FAHD1 FAM114A1 FAM114A2 FAM174A FAM177A1 FAM234A FAM234B FAM3C FAM91A1 FAP FAR1 FARSA FARSB FAS FASN FBP1 FBP2 FBXL20 FBXO3 FCGRT FCHO2 FDPS FERMT2 FEZ2 FGFBP1 FH FHIP1A FHIP2A FIBP FIS1 FKBP10 FKBP15 FKBP1A FKBP2 FKBP3 FKBP4 FKBP9 FLG2 FLII FLNA FLNB FLNC FLOT1 FLOT2 FLVCR1 FMR1 FN3KRP FNBP1L FNTA FNTB FOCAD FRRS1 FRYL FSCN1 FTH1 FTO FUBP1 FUCA1 FURIN FUS FXYD3 FZD1 FZD2 G3BP1 G3BP2 G6PD GAA GABARAPL2 GALE GALM GALNT1 GALNT2 GALNT3 GALNT5 GALNT7 GANAB GAPDH GARS1 GART GATD1 GBA1 GBE1 GBF1 GBP1 GBP6 GCLC GCLM GDA GDE1 GDI1 GDI2 GET3 GET4 GFPT1 GFUS GGA3 GGCT GGPS1 GIGYF2 GINS4 GIPC1 GJB5 GLB1 GLB1L2 GLG1 GLMN GLO1 GLOD4 GLRX3 GLT8D1 GLTP GLUL GMFB GMPPA GMPPB GMPR2 GMPS GNA11 GNA13 GNAI1 GNAI2 GNAI3 GNAO1 GNAQ GNAS GNB1 GNB1L GNB2 GNG12 GNPDA1 GNPNAT1 GNS GOLGA5 GOLGA7 GOLIM4 GOLM1 GOLM2 GOLPH3 GOLPH3L GOLT1B GOSR1 GOT1 GOT2 GPC1 GPHN GPI GPN1 GPNMB GPR107 GPR108 GPRC5A GPRC5C GPS1 GPX2 GPX4 GRB2 GRHPR GRIPAP1 GSDMA GSDME GSK3A GSK3B GSN GSPT1 GSPT2 GSR GSS GSTO1 GSTP1 GSTT1 GSTZ1 GTF2F1 GUSB GYG1 H3-7 H4C16 H6PD HACD3 HAGH HARS1 HAT1 HBB HCFC1 HCFC2 HDDC2 HDGF HDHD2 HEATR5A HEATR5B HEBP2 HEXA HEXB HFE HGS HIF1AN HIKESHI HINT1 HIP1R HLA-A HLA-B HLA-C HLA-F HM13 HMBS HMGB1 HMGCS1 HMOX2 HNRNPA0 HNRNPA1 HNRNPA2B1 HNRNPA3 HNRNPAB HNRNPC HNRNPD HNRNPDL HNRNPF HNRNPH1 HNRNPH3 HNRNPK HNRNPL HNRNPM HNRNPR HOMER3 HOOK3 HPRT1 HRAS HS1BP3 HS2ST1 HSD17B12 HSD17B4 HSP90AA1 HSP90AB1 HSP90B1 HSPA2 HSPA4 HSPA4L HSPA5 HSPA8 HSPA9 HSPB1 HSPBP1 HSPH1 HTATIP2 HTT HUWE1 HYOU1 HYPK IAH1 IARS1 IBTK ICAM1 IDE IDH1 IDI1 IER3IP1 IFI35 IFITM1 IFITM3 IFT25 IGBP1 IGF2R IGSF3 IGSF8 IK IL18 IL1RN ILF2 ILF3 ILKAP IMPA1 IMPDH2 INF2 INPP1 INPP4B INPPL1 IPO4 IPO5 IPO7 IPO9 IQGAP1 IRF3 IRF6 ISOC1 IST1 ISYNA1 ITFG1 ITGA11 ITGA2 ITGA3 ITGA4 ITGA5 ITGA6 ITGAV ITGB1 ITGB4 ITGB5 ITGB6 ITM2B ITPA ITSN1 ITSN2 IVL JMJD7 JPT1 JPT2 JTB JUP KARS1 KATNAL2 KCNAB2 KCNK1 KCTD12 KCTD5 KCTD9 KDELR1 KDELR2 KDELR3 KHDRBS1 KHDRBS2 KHSRP KIAA0319L KIAA0930 KIAA1549L KIAA2013 KIDINS220 KIF2A KIF5B KIRREL1 KLC1 KLC2 KLC3 KLC4 KNTC1 KPLCE KPNA2 KPNA3 KPNA4 KPNB1 KPRP KRT1 KRT10 KRT13 KRT14 KRT15 KRT17 KRT19 KRT2 KRT27 KRT34 KRT35 KRT4 KRT5 KRT6A KRT7 KRT71 KRT77 KRT78 KRT8 KRT86 KRT9 KTN1 KYAT3 LACTB2 LAD1 LAMA5 LAMB2 LAMC1 LAMP1 LAMP2 LAMTOR1 LAMTOR3 LAMTOR4 LANCL1 LANCL2 LAP3 LASP1 LDHA LDHB LDLR LENG1 LEPROT LEPROTL1 LGALS3 LGALS3BP LGALS7B LGALS8 LHPP LIG1 LIMA1 LIN7C LIPA LMAN1 LMAN2 LMAN2L LMBRD1 LMBRD2 LMNA LNPEP LOC102723971 LPAR1 LPAR2 LRATD2 LRBA LRP1 LRPAP1 LRRC1 LRRC40 LRRC47 LRRC57 LRRC59 LRRC8A LRRC8C LRRC8E LRRFIP1 LRRFIP2 LRSAM1 LSM12 LSM14A LSM2 LSM8 LSR LSS LTA4H LYPD3 LYPLA1 LYPLAL1 LZIC LZTFL1 M6PR MACF1 MAD2L1 MAGOHB MAL2 MAN2A1 MAN2B1 MANF MAPK1 MAPK15 MAPK3 MAPRE1 MAPRE3 MARCKS MARCKSL1 MARK2 MARS1 MARVELD1 MARVELD2 MARVELD3 MAT2A MAT2B MB21D2 MBLAC2 MBOAT7 MBP MCOLN1 MCTS1 MDH1 MDH2 MDN1 ME1 MEAK7 MELTF MEMO1 METAP2 METTL25B METTL26 METTL5 MFGE8 MFSD1 MFSD6 MGAT1 MGAT2 MGST2 MGST3 MICALL1 MIEN1 MIF MINK1 MINPP1 MITD1 MKLN1 MLEC MME MMP14 MOB1A MOB1B MOB4 MOGS MON1A MON1B MON2 MPDU1 MPZL1 MPZL2 MRC2 MRI1 MSN MSRA MTAP MTDH MTHFD1 MTM1 MTMR6 MTMR9 MTOR MTPN MTR MTREX MVB12A MVD MVP MYADM MYCBP MYDGF MYG1 MYH10 MYH14 MYH9 MYL6 MYL9 MYLK MYO1B MYO1C MYO1D MYO3A MYO5B MYO6 MYOF MYORG NAA10 NAA25 NAA50 NACA NADSYN1 NAE1 NAGK NAGPA NAMPT NANS NAP1L1 NAP1L4 NAPA NAPG NAPRT NARS1 NASP NAXE NCEH1 NCK1 NCK2 NCKAP1 NCLN NCS1 NCSTN NDE1 NDFIP1 NDOR1 NDRG1 NDRG2 NDRG3 NDRG4 NDUFAF4 NECAP1 NECAP2 NECTIN1 NECTIN2 NECTIN4 NEDD1 NEDD4 NEDD4L NEDD8 NELFB NF2 NFATC2IP NHERF1 NHLRC3 NHSL1 NIBAN1 NIBAN2 NIF3L1 NINJ1 NIPA2 NIPAL1 NIPAL4 NIT1 NIT2 NLE1 NLN NME1 NME2 NMI NMT1 NOL3 NOLC1 NONO NPC1 NPEPPS NPLOC4 NPM1 NPTN NQO1 NQO2 NR2C2AP NRAS NRBP1 NRDC NRP2 NSDHL NSFL1C NT5C NT5C2 NT5DC1 NT5E NTMT1 NUCB1 NUCB2 NUCKS1 NUCLEOLIN NUDC NUDCD3 NUDT1 NUDT13 NUDT15 NUDT16 NUDT16L1 NUDT18 NUDT21 NUDT3 NUDT5 NUTF2 NXN OAS1 OCLN OFD1 OGA OGFOD1 OGFR OLA1 OSBP OSBPL11 OSBPL1A OSBPL9 OSGEP OSTC OSTF1 OSTM1 OTUB1 OXR1 P3H1 P4HA1 P4HB PA2G4 PAAF1 PABPC1 PABPC4 PABPC4L PABPN1 PACC1 PACSIN2 PACSIN3 PAFAH1B1 PAFAH1B2 PAFAH1B3 PAICS PAIP1 PAK2 PANX1 PARK7 PARP4 PARVA PATL1 PAWR PAXX PBDC1 PCBD1 PCBP1 PCBP2 PCDH1 PCMT1 PCNA PCNP PCSK5 PCYOX1 PCYT1A PCYT2 PDAP1 PDCD10 PDCD5 PDCD6 PDCD6IP PDCL3 PDE6D PDGFRB PDIA3 PDIA4 PDIA6 PDLIM1 PDLIM2 PDLIM4 PDLIM5 PDLIM7 PDXK PEA15 PEBP1 PEF1 PEPD PERP PFAS PFDN2 PFDN4 PFKL PFKM PFKP PFN1 PGAM1 PGD PGK1 PGLS PGM1 PGM2 PGM3 PGP PGRMC1 PGRMC2 PHAX PHGDH PHPT1 PI4K2A PI4K2B PI4KB PICALM PIEZO1 PIGG PIN1 PIN4 PIP PIP4P1 PIR PITHD1 PITPNA PITPNB PKM PKP3 PLAUR PLCB3 PLCD1 PLCG1 PLCXD3 PLD3 PLEC PLIN3 PLLP PLOD1 PLOD3 PLP2 PLPBP PLPP2 PLS1 PLS3 PLSCR1 PLSCR3 PLXDC2 PLXNA1 PLXNA2 PLXNB2 PMM2 PNP PNPO PODXL POLD1 POLR2G PON2 POTEE POTEF POTEI PPA1 PPCS PPIA PPIB PPIC PPIH PPIL1 PPIL3 PPL PPM1A PPM1B PPM1F PPM1H PPME1 PPP1CA PPP1CB PPP1CC PPP1R12A PPP1R13L PPP1R14B PPP1R2 PPP1R21 PPP1R7 PPP2CA PPP2CB PPP2R1A PPP2R2A PPP2R5A PPP2R5C PPP2R5D PPP2R5E PPP3CA PPP3CB PPP5C PPP6C PPP6R3 PPWD1 PQBP1 PRDM6 PRDX1 PRDX2 PRDX4 PRDX5 PRDX6 PREP PREPL PRKAA1 PRKACA PRKAR1A PRKAR2A PRKCA PRKCSH PRMT1 PRMT5 PRNP PROCR PROM2 PRPF18 PRPF19 PRPS2 PRPSAP1 PRPSAP2 PRR15 PRRC1 PRRC2C PRSS3 PRSS8 PRXL2A PSAP PSAT1 PSEN1 PSMA1 PSMA2 PSMA3 PSMA4 PSMA5 PSMA6 PSMA7 PSMB1 PSMB2 PSMB3 PSMB4 PSMB5 PSMB6 PSMB7 PSMB8 PSMB9 PSMC1 PSMC3 PSMC5 PSMC6 PSMD1 PSMD11 PSMD12 PSMD13 PSMD14 PSMD2 PSMD3 PSMD4 PSMD5 PSMD6 PSMD7 PSMD8 PSMD9 PSME1 PSME2 PSME3 PSME3IP1 PSMF1 PSMG1 PSMG2 PSPC1 PSPH PSTPIP2 PTBP1 PTBP2 PTER PTGFRN PTGR1 PTK2 PTMA PTMS PTP4A1 PTP4A2 PTPA PTPN11 PTPN23 PTPN6 PTPRA PTRH2 PTTG1IP PURA PURB PVR PWP1 PXMP2 PYCARD PYGB PYGL PYM1 QARS1 QDPR QNG1 QSOX2 QTRT1 QTRT2 RAB10 RAB11A RAB11B RAB12 RAB13 RAB14 RAB15 RAB18 RAB1A RAB1B RAB21 RAB22A RAB25 RAB27A RAB27B RAB2A RAB2B RAB31 RAB32 RAB33B RAB34 RAB35 RAB38 RAB3A RAB3D RAB3GAP1 RAB3GAP2 RAB4A RAB4B RAB5A RAB5B RAB5C RAB6A RAB6B RAB6C RAB6D RAB7A RAB7B RAB8A RAB8B RAB9A RABAC1 RABEP1 RABGAP1 RABGEF1 RABGGTA RABL6 RAC1 RACK1 RAD23A RAD23B RAE1 RAI1 RALA RALB RAN RANBP1 RANBP6 RANGAP1 RAP1A RAP1B RAP1GDS1 RAP2B RAP2C RARS1 RASA1 RASA3 RASAL1 RBBP4 RBBP7 RBKS RBM22 RBM3 RBM33 RBM8A RBSN RBX1 RCC2 RCN1 RCN2 RDX RELCH RER1 RETREG3 REXO2 RHEB RHOA RHOB RHOC RHOG RILPL1 RMC1 RNASEL RNF11 RNF13 RNF149 RNH1 RNPEP RO60 ROCK2 RP2 RPA3 RPAP3 RPIA RPL10A RPL11 RPL12 RPL18 RPL18A RPL22 RPL27 RPL30 RPL31 RPL36 RPL38 RPL4 RPL5 RPL6 RPL7 RPLP0 RPLP1 RPLP2 RPN1 RPN2 RPRD1B RPS10 RPS12 RPS13 RPS14 RPS15A RPS16 RPS17 RPS18 RPS19 RPS2 RPS20 RPS21 RPS25 RPS28 RPS3 RPS3A RPS4X RPS5 RPS6 RPS7 RPS8 RPS9 RPSA RPTOR RRAS RRAS2 RRM1 RSU1 RTCB RTN3 RTN4 RTRAF RUFY1 RUVBL1 RUVBL2 RWDD1 S100A10 S100A11 S100A13 S100A14 S100A16 S100A2 S100A4 S100A6 SAAL1 SAP30BP SAR1A SARNP SARS1 SBDS SCAI SCAMP1 SCAMP2 SCAMP3 SCAMP4 SCARB1 SCARB2 SCFD1 SCFD2 SCRN1 SCRN2 SCYL1 SCYL2 SDC1 SDC4 SDCBP SDCBP2 SEC11A SEC13 SEC14L2 SEC22B SEC23A SEC23B SEC23IP SEC24A SEC24B SEC24C SEC24D SEC31A SEC63 SEH1L SELENOI SEMA4B SEMA6D SEPHS1 SEPTIN10 SEPTIN11 SEPTIN2 SEPTIN7 SEPTIN8 SEPTIN9 SERBP1 SERINC1 SERINC5 SERPINB1 SERPINB13 SERPINB2 SERPINB5 SERPINB6 SERPINB7 SERPINB8 SERPINH1 SET SETD3 SETD7 SF1 SF3B3 SFN SFPQ SFT2D2 SFT2D3 SGF29 SGMS1 SGTA SH3BGRL SH3BGRL3 SH3BP1 SH3BP5L SH3GL1 SH3GLB1 SH3GLB2 SH3YL1 SHB SHC1 SHMT1 SHOC2 SHTN1 SIRT2 SKIC8 SKP1 SLC11A2 SLC12A2 SLC12A4 SLC16A1 SLC16A3 SLC16A7 SLC17A5 SLC18B1 SLC1A3 SLC1A4 SLC1A5 SLC20A1 SLC20A2 SLC22A15 SLC25A3 SLC25A6 SLC26A2 SLC29A1 SLC29A3 SLC2A1 SLC2A4 SLC30A1 SLC30A7 SLC33A1 SLC35A1 SLC35A2 SLC35A5 SLC35B1 SLC35B2 SLC35C1 SLC35E2B SLC35F2 SLC35F6 SLC35H1 SLC36A1 SLC36A4 SLC37A3 SLC38A1 SLC38A10 SLC38A2 SLC38A7 SLC39A1 SLC39A14 SLC39A3 SLC39A9 SLC3A2 SLC43A3 SLC44A1 SLC44A2 SLC49A4 SLC50A1 SLC5A3 SLC5A6 SLC6A11 SLC6A6 SLC6A9 SLC71A1 SLC7A1 SLC7A5 SLC7A6 SLC7A8 SLC9A1 SLC9A6 SLC9A8 SLCO3A1 SLIT1 SLK SMAP1 SMG8 SMG9 SMPDL3B SMS SMU1 SNAP23 SNAP29 SNCA SNCG SND1 SNF8 SNRNP70 SNRPA SNRPA1 SNRPD1 SNRPD2 SNRPD3 SNRPE SNTB2 SNW1 SNX1 SNX12 SNX2 SNX27 SNX3 SNX4 SNX5 SNX6 SNX8 SNX9 SOD1 SORBS3 SORCS2 SORD SORL1 SPAG7 SPAG9 SPAST SPATA7 SPCS2 SPCS3 SPECC1 SPG21 SPINT1 SPINT2 SPNS1 SPPL2A SPR SPRR1B SPRYD7 SPTAN1 SPTBN1 SPTLC1 SQSTM1 SRC SRI SRM SRP14 SRP19 SRP9 SRPK2 SSB SSR1 SSR3 SSR4 ST13 ST14 ST3GAL4 ST6GALNAC2 STAB2 STAM STAM2 STAMBP STAP2 STARD3 STARD3NL STAT1 STEAP3 STEAP4 STIM1 STIMATE STIP1 STK10 STK24 STK3 STMN1 STOM STRAP STRN STT3A STUB1 STX10 STX12 STX16 STX3 STX4 STX5 STX6 STX7 STX8 STXBP1 STXBP2 STXBP3 STXBP5 SUB1 SUGT1 SUMF2 SURF4 SVIL SWAP70 SYAP1 SYNCRIP SYNGR1 SYNGR2 SYNGR3 SYNRG SYPL1 SYS1 SYT1 SYT5 SZT2 TAB1 TACC2 TACSTD2 TAF15 TAGLN2 TALDO1 TARS1 TATDN1 TAX1BP3 TBC1D13 TBC1D20 TBC1D22A TBC1D23 TBCA TBCB TCEA1 TCHH TCIRG1 TCP1 TECTA TERB1 TES TFG TFRC TGFBI TGFBRAP1 TGM1 TGM2 TGOLN2 THBD THG1L THOP1 THUMPD1 TIA1 TIAL1 TIGAR TINAGL1 TIPRL TJP1 TJP2 TKFC TKT TLN1 TM9SF1 TM9SF2 TM9SF3 TM9SF4 TMBIM1 TMCO1 TMED1 TMED10 TMED2 TMED4 TMED5 TMED7 TMED9 TMEM106B TMEM109 TMEM123 TMEM127 TMEM134 TMEM138 TMEM161A TMEM165 TMEM167A TMEM168 TMEM179B TMEM181 TMEM184B TMEM192 TMEM205 TMEM219 TMEM222 TMEM230 TMEM243 TMEM259 TMEM267 TMEM33 TMEM43 TMEM45B TMEM50A TMEM50B TMEM51 TMEM54 TMEM63A TMEM63B TMEM87A TMEM87B TMEM9 TMEM97 TMEM9B TMOD2 TMOD3 TMPO TMPRSS11E TMSB10 TMSB4X TMTC3 TMX1 TMX2 TMX3 TNFSF13B TNFSF9 TNPO1 TOLLIP TOM1 TOM1L1 TOM1L2 TOMM34 TP53I3 TPBG TPD52 TPD52L1 TPD52L2 TPI1 TPM1 TPM2 TPM3 TPM4 TPMT TPP2 TPR TPRG1L TPT1 TRAP1 TRAPPC1 TRAPPC10 TRAPPC12 TRAPPC2L TRAPPC3 TRAPPC4 TRAPPC5 TRAPPC6B TRAPPC8 TRAPPC9 TRIM10 TRIM25 TRIM29 TRIM4 TRIP10 TRIP6 TRMT112 TRMT61A TRNT1 TSG101 TSLIG1 TSLIG3A TSN TSNAX TSPAN1 TSPAN13 TSPAN14 TSPAN15 TSPAN6 TSPAN9 TTC1 TTC39C TTLL12 TTYH3 TUBA1B TUBB TUBB3 TUBB4B TUBE1 TUBGCP2 TUBGCP3 TUBGCP4 TWF1 TWF2 TXLNA TXN TXNDC17 TXNDC5 TXNL1 TXNL4A TXNRD1 TYMP U2AF2 UAP1 UBA1 UBA3 UBA6 UBAP2L UBE2A UBE2G1 UBE2H UBE2I UBE2K UBE2L3 UBE2M UBE2N UBE2O UBE2R2 UBE2V1 UBE2Z UBE4B UBFD1 UBIAD1 UBLCP1 UBR4 UBXN1 UCHL3 UCHL5 UEVLD UFC1 UFD1 UFM1 UGDH UGGT1 UGP2 ULBP2 ULBP3 UNC45A UPF1 UPF2 URM1 UROD USH2A USO1 USP14 USP15 USP22 USP32 USP5 USP7 USP8 USP9X USP9Y UTRN UXT VAC14 VAMP2 VAMP3 VAMP4 VAMP7 VAMP8 VANGL1 VARS1 VASP VAT1 VAV2 VBP1 VCL VCP VDAC1 VDAC2 VIM VIPAS39 VKORC1L1 VPS11 VPS13C VPS16 VPS18 VPS26A VPS26B VPS26C VPS28 VPS29 VPS33A VPS33B VPS35 VPS35L VPS36 VPS45 VPS4A VPS4B VPS50 VPS51 VPS52 VPS53 VSIR VSNL1 VTA1 VTI1A VTI1B VTN WARS1 WASF2 WASHC2A WASHC2C WASHC3 WASHC4 WASHC5 WASL WBP11 WBP2 WDFY1 WDR1 WDR11 WDR13 WDR20 WDR45B WDR48 WDR77 WIPF2 WLS WWC2 XPNPEP1 XPO1 XPO6 XRCC6 YARS1 YBX1 YBX3 YIF1A YIPF1 YIPF3 YIPF4 YIPF6 YKT6 YTHDF2 YTHDF3 YWHAB YWHAE YWHAG YWHAH YWHAQ YWHAZ ZC3H15 ZDHHC12 ZDHHC13 ZDHHC17 ZDHHC20 ZDHHC21 ZDHHC3 ZDHHC7 ZFPL1 ZFYVE16 ZFYVE19 ZMAT2 ZMPSTE24 ZNF154 ZNF207 ZNF598 ZNF706 ZPR1 ZW10 ZWILCH

Column: jvi.00829-25-s0003.xlsx-Supplementary_table_3A-Unnamed_1
Genes (1141): A2M ABCB6 ABCC1 ABCC4 ABCC5 ABCG2 ABI1 ACAD9 ACADVL ACAT2 ACLY ACO2 ACOT7 ACP2 ACTB ACTG1 ACTN1 ACTN4 ACTR1A ACTR1B ACTR2 ACTR3 ADAM10 ADAM9 ADGRE5 ADGRG1 ADH5 ADRM1 ADSS2 AGK AGRN AHCY AHNAK AIFM1 AKR1A1 AKR1B1 ALB ALCAM ALDH16A1 ALDH1A1 ALDH1A3 ALDH9A1 ALDOA ALDOC ALG5 ALPG ALPP ANO1 ANO10 ANO6 ANP32A ANP32B ANPEP ANXA1 ANXA11 ANXA13 ANXA2 ANXA3 ANXA4 ANXA5 ANXA6 ANXA7 ANXA8 ANXA8L1 AP1B1 AP2A1 AP2B1 AP3D1 APBA1 APEH APEX1 API5 APMAP APOA1 APOB ARCN1 ARF4 ARF6 ARG1 ARHGAP1 ARHGDIA ARL6IP5 ARL8B ARPC1A ARPC1B ARPC2 ARPC4 ARPC5 ARSB ASAH1 ASPH ASS1 ATIC ATP1A1 ATP1B1 ATP1B3 ATP2A2 ATP2B1 ATP2B4 ATP5F1A ATP5F1B ATP5F1C ATP5MF ATP5PB ATP6AP1 ATP6V0A1 ATP6V0D1 ATP6V1A ATP6V1B1 ATP6V1B2 ATP6V1C1 ATP6V1D ATP6V1E1 ATP6V1G1 ATP6V1H ATP8B1 BAG3 BAIAP2 BASP1 BAX BCAM BCAP31 BLMH BSG BST1 BZW2 C1QBP CA2 CAB39 CACNA2D1 CALD1 CALHM5 CALR CALU CAND1 CANX CAP1 CAPG CAPN1 CAPN2 CAPRIN1 CAPZA1 CAPZA2 CAPZB CARS1 CASK CASP14 CAST CAT CAV1 CAV2 CAVIN1 CAVIN3 CBR1 CCAR2 CCT2 CCT3 CCT4 CCT5 CCT6A CCT7 CCT8 CD109 CD151 CD276 CD44 CD47 CD55 CD58 CD59 CD63 CD70 CD81 CD82 CD9 CDC37 CDC42 CDC50B CDCP1 CDH1 CDH13 CFL1 CFL2 CHID1 CHLSN CHMP4B CHMP6 CHP1 CKAP4 CKMT1B CLCA4 CLDN1 CLDND1 CLIC1 CLN3 CLTC CLU CNDP2 CNOT12 COL12A1 COL6A1 COL6A2 COL6A3 COPA COPB2 COPE COPS3 COPZ1 CORO1B CORO1C COTL1 COX4I1 CPNE1 CPNE3 CPOX CPPED1 CS CSE1L CSNK2A2 CSRP1 CTH CTNNA1 CTNNB1 CTNND1 CTSB CTSD CTTN CUL3 CXADR CYB5B CYB5R3 CYBRD1 CYCS CYFIP1 CYFIP2 CYP2S1 CYP4F12 CYRIB DAD1 DAG1 DARS1 DBI DBNL DCD DDB1 DDOST DDX39B DDX6 DECR1 DEGS1 DEK DERA DERL1 DHCR24 DHCR7 DHRS7 DHX9 DIAPH1 DLD DLG1 DLST DNAJA2 DNAJB11 DNAJC5 DNAJC9 DNM1L DPM1 DPP3 DPP4 DPP7 DPYSL2 DPYSL3 DSC1 DSG1 DSG2 DSG3 DSP DSTN DYNC1I2 EBP ECE1 ECHS1 EDIL3 EEF1A2 EEF1B2 EEF1D EEF1G EEF2 EFHD2 EGFR EHD1 EHD2 EHD4 EIF2S1 EIF2S2 EIF2S3 EIF3A EIF3B EIF3D EIF3E EIF3F EIF3G EIF3I EIF3J EIF3K EIF3L EIF3M EIF4A1 EIF4G1 EIF4H EIF5 EIF6 EMC1 EMP3 ENDOD1 ENG ENO1 EPB41L1 EPCAM EPHA2 EPHX1 EPRS1 EPS8 ERGIC1 ERLIN2 ERMP1 ERO1A ERP29 ERP44 ESYT1 ETF1 EVPL EZR F11R FAH FAM234A FAP FARP1 FARSA FARSB FASN FAU FBP1 FDPS FH FIRRM FKBP10 FKBP11 FKBP1A FKBP2 FKBP3 FKBP4 FKBP9 FLG2 FLNA FLNB FLNC FLOT1 FLOT2 FLVCR1 FN1 FSCN1 FUCA1 G3BP1 G6PD GAA GABARAPL2 GALNT2 GANAB GAPDH GARS1 GBA1 GBE1 GDI1 GDI2 GFUS GGCT GGH GJA1 GLB1 GLG1 GLMP GLOD4 GLRX3 GLUD1 GLUL GNA11 GNA13 GNAI2 GNAI3 GNAQ GNAS GNB1 GNB2 GNG12 GNS GOLGA7 GOLT1B GOT1 GOT2 GPC1 GPD2 GPI GPNMB GPRC5A GPRC5C GPX8 GSDMA GSDME GSN GSR GSS GSTO1 GSTP1 GTF2F1 GTF2F2 GYG1 GYS1 H1-0 H1-10 H1-2 H1-3 H1-4 H1-5 H3-7 H4C16 HACD3 HADHA HADHB HARS1 HDGF HEBP2 HEXA HEXB HGSNAT HIBCH HLA-A HLA-B HLA-C HLA-F HM13 HNRNPA2B1 HNRNPAB HNRNPC HNRNPD HNRNPK HNRNPR HPRT1 HSD17B12 HSD17B4 HSP90AA1 HSP90AB1 HSP90B1 HSPA4 HSPA5 HSPA8 HSPA9 HSPB1 HSPD1 HSPH1 HYDIN HYOU1 IARS2 ICAM1 IDE IDH1 IDH3A IGF2R IGSF3 IKBIP ILF2 ILF3 IMMT IPO5 IPO7 IQGAP1 IRF6 ISOC1 ISYNA1 ITGA1 ITGA11 ITGA2 ITGA3 ITGA4 ITGA5 ITGA6 ITGAV ITGB1 ITGB3 ITGB4 ITGB5 ITGB6 IVL JUP KARS1 KCTD12 KDSR KIRREL1 KPLCE KPNB1 KPRP KRT1 KRT10 KRT14 KRT16 KRT17 KRT2 KRT20 KRT25 KRT27 KRT5 KRT6A KRT6B KRT7 KRT71 KRT77 KRT78 KRT8 KRT9 KTN1 L1CAM LAD1 LAMA5 LAMB1 LAMB2 LAMC1 LAMP1 LAMP2 LAMTOR1 LAP3 LASP1 LDHA LDHB LETM1 LGALS1 LGALS3BP LIPA LMAN1 LMAN2 LMBRD1 LMNA LMNB1 LMNB2 LNPEP LRP1 LRPAP1 LRPPRC LRRC57 LRRC59 LRRC8A LSS LTA4H LYZ M6PR MACROH2A1 MAL2 MAN2A1 MAN2B1 MAPK1 MAPK3 MAPRE1 MARCKS MAT2A MBLAC2 MBOAT7 MCAM MCM3 MCOLN1 MDH1 MDH2 ME1 MEAK7 MELTF METAP2 MFGE8 MGAT1 MGST3 MLEC MME MMP14 MOGS MOXD1 MPDU1 MPZL1 MPZL2 MRC2 MRTO4 MSN MT-CO2 MT-CYB MTAP MTCH2 MTHFD1 MTO1 MVP MYADM MYBBP1A MYDGF MYH14 MYH9 MYL6 MYL9 MYLK MYO1C MYOF NACA NAGK NAGLU NAMPT NANS NAP1L1 NAP1L4 NAPA NARS1 NCEH1 NCKAP1 NCLN NCSTN NDRG1 NDRG3 NDUFB10 NDUFS1 NDUFS2 NDUFS3 NDUFV1 NECTIN1 NEDD4L NEGR1 NELFB NHERF1 NIBAN1 NIBAN2 NIP7 NIT2 NME1 NME2 NNMT NNT NPC1 NPEPPS NPM1 NPTN NQO1 NRAS NSDHL NSFL1C NT5E NUCB1 NUCB2 NUCLEOLIN NUDC NUDT5 NUMA1 OAT OCLN OGDH OLA1 OR1M1 OSBP OSTC OTUB1 P2RX4 P3H1 P4HA1 P4HA2 P4HB PA2G4 PABPC1 PABPC4 PABPN1 PACSIN2 PACSIN3 PAFAH1B1 PAICS PARK7 PARP1 PCBP1 PCK2 PCNA PCYOX1 PDAP1 PDCD10 PDCD6 PDCD6IP PDGFRB PDIA3 PDIA4 PDIA6 PDLIM1 PEBP1 PEPD PERP PFDN4 PFN1 PGAM1 PGD PGK1 PGM1 PGM2 PGRMC2 PHB1 PHB2 PHGDH PI4K2A PIEZO1 PIGK PIP PIP4P1 PITPNA PITPNB PKM PKP3 PLBD2 PLD3 PLEC PLIN3 PLOD1 PLP2 PLPP1 PLS1 PLS3 PLSCR1 PLSCR3 PLXNA1 PLXNA2 PLXNB2 PNP PODXL POR PPA1 PPIA PPIB PPL PPME1 PPP1CA PPP1CB PPP1R7 PPP2CA PPP2R1A PRAF2 PRCP PRDX1 PRDX2 PRDX3 PRDX4 PRDX5 PRDX6 PRKCA PRKCSH PRMT1 PRNP PROM2 PRSS3 PRSS8 PRXL2A PSAP PSAT1 PSEN1 PSMA1 PSMA2 PSMA3 PSMA4 PSMA5 PSMA6 PSMA7 PSMB1 PSMB2 PSMB3 PSMB4 PSMB5 PSMB6 PSMB7 PSMB8 PSMB9 PSMD1 PSMD2 PSMD5 PSMD6 PSMD7 PSMD8 PSME1 PSME2 PSME3 PTBP1 PTGES PTGES2 PTGFRN PTK7 PTMA PTPA PTPRA PTTG1IP PVR PYGB PYGL QARS1 RAB10 RAB11B RAB14 RAB1A RAB1B RAB21 RAB25 RAB27B RAB2A RAB35 RAB5B RAB5C RAB6A RAB7A RAC1 RACK1 RALA RALB RAN RANBP1 RANGAP1 RAP1B RAP2B RARS1 RBM8A RCC2 RCN1 RCN3 RDX RECK REEP5 RER1 RFTN1 RHOA RMDN1 RNF13 RNPEP RO60 RP2 RPL10A RPL11 RPL12 RPL13 RPL13A RPL14 RPL15 RPL18 RPL19 RPL22 RPL23A RPL27 RPL27A RPL29 RPL30 RPL31 RPL36 RPL38 RPL4 RPL5 RPL6 RPL7 RPLP0 RPLP1 RPLP2 RPN1 RPN2 RPRD1B RPS10 RPS11 RPS12 RPS13 RPS14 RPS15A RPS16 RPS17 RPS18 RPS19 RPS2 RPS20 RPS24 RPS25 RPS28 RPS3 RPS3A RPS4X RPS5 RPS6 RPS7 RPS9 RPSA RRAS RRAS2 RSL1D1 RSU1 RTN3 RTN4 RUVBL1 RUVBL2 S100A10 S100A11 S100A14 S100A16 S100A4 S100A6 SAFB SARS1 SCAMP2 SCAMP3 SCARB1 SCARB2 SCFD1 SCIN SDC1 SDC4 SDCBP SDHA SEC11A SEC22B SEC23A SEC24C SELENOI SEPTIN10 SEPTIN2 SEPTIN7 SEPTIN9 SERBP1 SERINC1 SERPINB1 SERPINB13 SERPINB2 SERPINB5 SERPINB6 SERPINE2 SERPINH1 SET SF1 SF3A1 SF3A3 SF3B3 SFN SFPQ SFT2D1 SFXN1 SGSH SH3GLB2 SHMT2 SIGMAR1 SKP1 SLC12A2 SLC16A1 SLC16A3 SLC16A7 SLC17A5 SLC1A3 SLC1A4 SLC1A5 SLC25A11 SLC25A13 SLC25A24 SLC25A3 SLC25A4 SLC25A5 SLC25A6 SLC29A1 SLC29A3 SLC2A1 SLC2A6 SLC36A1 SLC38A2 SLC38A7 SLC39A14 SLC39A2 SLC3A2 SLC44A1 SLC44A2 SLC5A3 SLC6A11 SLC6A6 SLC6A9 SLC75A1 SLC7A1 SLC7A5 SLC7A6 SLC9A1 SNAP23 SNRNP70 SNRPD2 SNRPD3 SOD1 SOD2 SORD SPATA7 SPCS2 SPPL2A SPTAN1 SPTBN1 SPTLC1 SQOR SRP14 SRPRB SSB SSR1 SSR3 SSR4 SSRP1 ST13 STEAP3 STEAP4 STIM1 STIP1 STMN1 STOM STOML2 STT3A STT3B STX3 STX4 STX6 STX7 STXBP3 SUB1 SURF4 SUSD2 SYNCRIP SYNGR2 SYNM SYPL1 TACSTD2 TAGLN TALDO1 TARS1 TCIRG1 TCP1 TFRC TGM1 TGM2 THBS1 THEM6 THOP1 THY1 TIMM44 TKT TLN1 TM9SF1 TM9SF2 TM9SF3 TM9SF4 TMBIM1 TMCO1 TMED1 TMED10 TMED2 TMED5 TMED7 TMED9 TMEM106B TMEM109 TMEM119 TMEM138 TMEM179B TMEM192 TMEM205 TMEM33 TMEM43 TMEM50A TMEM97 TMSB4X TMT1A TMTC3 TMX1 TMX2 TMX3 TOMM40 TOMM70 TPBG TPD52 TPD52L2 TPI1 TPM2 TPM3 TPM4 TPP2 TPR TRAP1 TSN TSPAN1 TSPAN10 TSPAN14 TSPAN15 TSPAN8 TSPAN9 TTYH3 TUBA1A TUBA1B TUBA4A TUBB TUBB3 TXN TXNDC5 TXNL1 TXNRD1 TYMP UBA1 UBE2L3 UCHL1 UGGT1 UGP2 UQCRC1 UQCRC2 UQCRFS1 UQCRH USO1 USP5 VAMP3 VAMP7 VANGL1 VASP VAT1 VCL VCP VDAC1 VDAC2 VDAC3 VIM VKORC1L1 VPS26A VPS35 VPS4B VSNL1 VTA1 WARS1 WDR1 WNT5A XPO1 XRCC5 XRCC6 YBX1 YKT6 YWHAB YWHAE YWHAG YWHAH YWHAQ YWHAZ ZMPSTE24
